Paper: PMC7311208
Source: Rummagene, which extracts columns of genes from supplementary tables. Genes are given as human symbols even where the study used another organism, and not in the table's order.

Column: ott-13-5807.nxml--Cancer_Type
Caption: exclusion criteria (Figure 1). The main characteristics of the included studies were displayed in **Table 1**  Characteristics of the Included StudiesGCBRCOSCCBCLCNPCOSECPC
Genes (5): GC MID1 NPC1 PC QPCT
